Gene lists read by software from the paper's tables and supplementary files (Rummagene). Names were converted to human gene symbols, whatever the organism studied; row order is not kept.

Genes (333): DIO2 MMP23B ADGRG6 PLXDC2 ITSN1 MGP NUSAP1 ANGPTL5 OMD GCNT1 CAVIN3 FUT4 CYB5R2 ASPM KIF20A RTL3 KIF20B TPR ACSL5 FAXDC2 CYSLTR1 CYBRD1 MYOT GRK5 RUNX1T1 CHAD GPNMB TCEAL2 APCDD1 MTUS1 FST JAK2 CILP2 HSPA2 CPNE8 SULF1 ITGA1 FAM13B MAB21L2 ECM2 NME5 CKS2 MT1H CLTB PBK DEFB1 AP1S2 ABI3BP ECRG4 FXYD6 CCNG2 H2AC18 NBN GPM6B IGSF3 TMT1A SLC1A4 TNRC6B DMKN FBLN5 OGN CDC20 SLPI BARX1 C19orf44 ID1 CACYBP DCN CTTN SMOC1 UHRF1 GAS7 LIAT1 ELN AOX1 RPS4Y1 PLCE1 MAP3K8 CEP162 EPB41L3 CKS1B GPX3 MT1M CA2 SIPA1L2 MMP7 TNFRSF11B VXN PNPLA7 CCDC28B HSPB8 COL3A1 MAMDC2 SLC7A2 HYAL1 CRIP1 TMEM237 TNFAIP8 SPINT2 CDO1 CD44 RGS5 LDLRAD4 LRIG1 EGR2 POSTN PDE4D ALPK2 THBS3 CGNL1 CCN5 ZW10 TDRD9 FIRRM TNC RBM3 MYO1D SRSF5 UBA7 ADGRV1 RANBP3L NFIB SBSPON FAM111A MXRA5 RECK CILP LYSMD2 CLXN CRTAC1 FAP CARMIL1 CYTL1 SMIM14 CD47 SCUBE2 RASL12 TGFBR2 PAFAH1B1 MMP3 GREM1 PRKAG1 ARL9 ATP1B1 COA5 TGFBR3 RCL1 MDFIC NFIA NEXN ISM1 FNDC1 IFIT3 GLT8D2 CDH13 CCDC102A ITM2A STOM BEX4 PON3 PIEZO2 CDCA7 SNF8 IFIT1 SH3D19 LBH CDC50B ADRB2 COL9A1 CYP3A5 CENPF MSLN BIRC5 AHNAK TOP2A MTURN CCNA2 AKAP13 RNF213 PCLAF MX1 BMP4 DBI OLFM1 ALDH1L1 SIRPA NME2 XAF1 NDRG2 PDE1A COL24A1 FOXD2 PRKCZ CLCNKA CUBN ZNF33B ELMO1 CCL2 LYL1 SELENBP1 GSTM3 SMARCD2 AMT LRRC20 SFRP5 CLIC6 ARHGDIB HOGA1 UST COL16A1 VIPR1 PTTG1 SOD2 ACKR3 PLXNA2 JAG1 SERPINA5 RASSF5 ZNF106 CFB S100A4 PIK3R1 IGFBP6 H2BC21 APPL2 WFDC1 SERPINA1 SCNN1A KLHL29 BFSP1 ANGPTL7 FABP4 CYP4V2 ANGPT1 RAMP1 ACADL LAMA2 NOX4 CHEK2 KBTBD11 LHFPL6 MRAP2 SLC14A1 ADAMTS1 CD302 C5 DSC3 H2AC20 TIPARP MT1E SORBS1 GADD45G IL17RB FGD5 SUSD2 STMN1 CCNB2 DPT STK32B CD79B LRRN3 CNPY4 VAMP8 PITX1 SLC66A3 NET1 TMSB4X SLC7A8 SMOC2 ARHGAP20 CDKN2C KCNIP3 FNIP1 RETREG1 GDF10 AMTN DSG3 MCM4 PDGFD MT1G CHD5 RTN1 ANKRD35 LIMCH1 FBXO2 DSC2 EGR1 PARM1 NCAPD3 SVEP1 ECHDC2 NHERF1 RBPMS2 SYNM PLA2G2A UBE2C PDK4 FYB1 CAV1 CDKN3 IFT57 RRAGB ADAMTSL3 GALM SYBU RSU1 NICN1 ICA1 PYCARD CFH CHI3L2 CPXM2 MFAP4 CABCOCO1 HSD17B14 HOPX EFEMP1 MAPK10 CDH19 SLC38A4 CLIC3 GGTA1 MAT2B PRRG4 DRC11 LMO2 YBEY GALNT4 HMMR DSG2 ATP8B2 PXMP2 CTSH
Column: pone.0062994.s001.doc-0-Symbol
Caption: chondrocytes and 388 genes in the BM-MSC derived chondrocytes after 21 days of differentiation (**Table S1**)  Genes upregulated in osteoarthritis (OA) chondrocytes embedded in alginate scaffold with chondrogenic medium after 21 days. (DOC)  Click here for additional data file

Genes (311): VEGFA SPARCL1 DBNDD1 NKX3-2 ADGRG1 HOXB5 DHRS11 DPYSL4 CSRP2 LAMA4 ZMAT3 SLC2A12 PFKP RNF150 GPC1 SMOX CD24 SKAP2 P4HA1 BEND5 PITX2 HOMER2 PANX3 CUEDC1 EXTL1 CXXC5 WNT4 VARS1 TPI1 F12 PAMR1 CDH15 AOC2 NIBAN2 SEL1L3 ALDOA GBE1 NME1 SFRP1 PTGDS PPA1 CERCAM CLDN11 RAC3 PGF YTHDC1 DNAJC12 BIN1 TNFRSF10B SLC13A5 CHST3 CKAP4 DKK1 TRPV4 DCLK1 PAWR WNT11 KAZALD1 IBSP CRELD1 IGFBP5 TYRO3 ZPR1 NCALD ADAM15 CD320 PTH1R CA9 FSTL3 KDELR2 PLOD2 SGMS2 BYSL SLC2A1 MAFB S100P LGALS3BP APBB1IP COMTD1 LGR6 CCND2 ALPL SP7 SPAG4 CDH2 PCSK7 P4HA2 TRIM22 CITED4 SCARB1 SNAP25 ZNF503 IGFBP4 RASIP1 TUBB CERT1 COL27A1 ADM G0S2 ST3GAL5 PTPRD RORA SCD PPARG HOXB7 PELI2 IRF6 ENO2 ADORA2B FZD2 NEK6 IRX2 CACNA1H KCNS1 CDKN1A RRBP1 TNK2 TGM2 IGF2BP2 UNC5B SUGP2 BMP2 PGAM1 SLIT3 CARS1 RASSF7 FAM171A1 PFKFB4 EEF1A2 BNIP3 HLA-G ANKRD33 IRF2BP2 KCNG1 RAC2 LDB2 LOX NPAS1 CDKN1C MKNK2 MAP1B LONP1 NT5DC2 GPI INSIG2 ATF3 SCARF2 MAPRE3 KRT86 CRYBB2 PPP1R14B SLC27A1 IRX3 EIF4EBP1 SLC22A23 RASD1 RCOR2 SH3KBP1 GALE SCUBE3 KRT16 PTGES FAM234A OSR1 NFASC HOXB2 HOXB3 CIMAP1D SH3BP4 GMFG SERPINE2 LOXL3 ZFHX4 TNFRSF19 MAD1L1 PNMA2 RASL11B TUBA4A INSC EYA2 WNT5A FKBP11 RUNX3 PFKL MIF PAK2 NIBAN1 PIM1 THBS2 PITPNC1 SLC16A3 FLRT3 TRAP1 MMP2 MYC HLA-A TGFBRAP1 CTSD TGFBI FZD9 TNFRSF12A COL10A1 TMEM145 NES MARCKSL1 PIEZO1 TNFRSF21 GDF15 PHOSPHO1 CA12 MAP2K1 EBF3 SLC8A3 DHCR7 GSK3B PANX2 FAM241A KCNN4 CYGB GPC3 HLA-B IRX5 CLEC3A SPP1 P4HB EXOSC5 TXNDC5 EMC1 SEC14L2 KANK4 MSX1 TUBB3 SLAMF9 A2M ERO1A CCDC80 SERPINH1 TSPAN13 TOX2 GALNT5 NFIC DRD4 PLCD1 FANCB PCSK5 MDK SHC4 CFD FOXQ1 CLEC11A HFE IFITM5 SLFN11 AVPI1 VDAC1 PMP2 KIF26B FAM162A FLNC HLA-F PLOD3 PLOD1 TPRA1 FN1 UCHL1 FGFR4 CXCL14 HLA-C APCDD1L GUCD1 KCNH2 GPAA1 IHH WDR86 MICA ETV5 LOXL4 OCIAD2 SLC7A5 TMEM119 MFF RPN2 ATL2 ACTN4 FBLN1 TF MATN4 WNT5B TLCD3A PTPRF CRYBA2 ENG SRPX SLC5A3 FGF11 LEF1 DDR2 CSNK1E SERINC2 HYOU1 GAPDH CSNK1D AKT1 NR4A2 TRIB3 FHL2 CBX4 JPH1 PZP MXRA7 BOK
Column: pone.0062994.s002.doc-0-Symbol
Caption: genes in the BM-MSC derived chondrocytes after 21 days of differentiation (Table S1 and **S2**)  Genes upregulated in human bone marrow (BM)-MSCs embedded in alginate scaffold with chondrogenic medium after 21 days. (DOC)  Click here for additional data file

Paper: PMC3650033
